Source: Rummagene, which extracts columns of genes from supplementary tables. Genes are given as human symbols even where the study used another organism, and not in the table's order.

Genes (251): HNRNPAB, SKIL, ZNF804A, TMEM158, PHLDA2, TMEM47, PRSS12, EPS8, RUNX2, COL6A2, ANKRD28, NETO2, SERPINF1, CBX6, UCK2, UBE2D1, USB1, TEX30, PMAIP1, VCAN, CLDN11, USP1, CCDC137, NICOL1, ADAM19, ITGAV, MAN1A2, BST2, F8A1, CD81, ANKRD11, NEK7, LYAR, BASP1, OSBPL8, LMO4, CENPU, FYN, PHLDA1, CSK, BGN, CA2, FERMT1, AXL, THAP7, SPP1, LSM6, CLMP, DSEL, CLSPN, MAP7D1, CYYR1, TNFRSF12A, KCNMA1, CAV1, UNC5B, EZH2, PEX5L, PMEPA1, RANGRF, CYREN, CLEC2B, CEP15, PGF, TIMM21, FAM107B, ITGB5, PCOLCE2, ELL2, GCLM, NR3C1, PTPN12, COL19A1, MEGF10, NIBAN1, MAD1L1, PHLDA3, COL6A1, RABIF, FEN1, PPARG, RGS1, RNASEH2B, NR1H2, EGLN3, ADAMTS19, PKIA, THAP11, OLFM2, LSM10, ARF6, POSTN, MT-ND4L, GOLIM4, PLLP, ANXA5, SREK1IP1, NIPA2, ROBO1, ANKRD36, EIF5, AGGF1, GPATCH4, MDFIC, S100A2, EMG1, SNX7, CDH19, S100A4, PCNA, UPP1, CHST2, L1TD1, PCED1B, CALCRL, NAA50, E2F1, HS3ST1, RSU1, CEBPD, DPPA4, IBSP, SLC2A4RG, OAF, TUBB6, ARRDC3, LHFPL6, CHAF1A, NEFH, TCF19, AGK, NDN, ZFP36L2, ENC1, COL10A1, CLVS2, FLNA, IFRD2, SIAH2, SLC43A3, TPBG, JPH1, GMNN, FAM184B, RGS13, ALYREF, DDX10, TMEM109, B4GALT2, STRADB, TWIST1, MMP2, NT5DC2, IFI44L, ARL4A, TPST2, GSAP, PSMC3IP, PRRX2, CDK6, CAMK4, ADGRL2, ASF1B, TMEM54, LRRFIP2, SDC2, LARP6, MYBL2, CHN1, RRS1, POLR3H, CCDC86, LOXL1, AKT1, COL1A1, PLCB1, SCML1, PDLIM4, COPS9, CCDC102B, INPP1, NID1, SF3B4, FYRD1, CCM2, ACTG2, HSPH1, SDF2L1, CCND1, CLPTM1L, ZNF385D, TFDP1, ANGPT1, TJP1, NME1-NME2, SEMA3A, FEZ1, TPM4, LRRC28, DUSP6, ICMT, LTBP1, TNC, RAB32, EMP1, FOXD1, FABP5, LDB2, AMIGO2, RFLNB, COL27A1, SLTM, PPP1R14C, TMX4, MAP4K4, PTP4A1, SPATS2L, PITX1, RPL39L, TMEFF2, B3GALT6, PHF20L1, HES7, ATAD2, PLGRKT, MFAP4, A2M, RERG, SGO1, PLSCR1, SLC25A33, ASCC3, SNTG1, FSTL1, IQGAP2, GLRX2, ENOX1, DPT, RBMS1, TGFBI, SEMA3D, NIP7, TIPE3, CCDC85A, MSRA, MDFI, SVIP, DHFR, ANXA1, GYPC, ALCAM
Column: 41467_2020_14312_MOESM5_ESM.xlsx-PTEN_Spheres-4_names
Caption: and then incubated in HBSS (Sigma) containing 1× trypsin (Sigma) at 37 °C for **2**  Supplementary Data 2

Genes (354): PDIA3, MAPKAPK2, GAP43, PTTG1IP, TUBB4A, DYNC1H1, IGFBP4, IGFBP5, SLC39A4, LIM2, CALB1, CDV3, UPP1, FBP1, IGDCC3, CARHSP1, RIT1, FBXO7, TMEM9, SDC1, IQGAP2, PLCXD1, NEFM, XBP1, RCN2, MEOX2, KANK4, PLD3, PLEKHB2, ELF3, ENO3, MARCKS, IER5, IGFL2, TRIB2, PRPH, ITM2B, RNASET2, DLK1, IGF2BP1, CHTF18, VAMP8, BCAT1, KLF3, TMEM205, MDK, MAGED2, FAM114A1, FAM3C, KCNK1, TMC6, SSBP3, SEMA6A, CD70, TMED4, ST6GAL1, ARL4A, SNAPC3, TSC22D1, WIPF3, PLAAT3, LYPLAL1, SDCBP, PDXK, RHOU, PLAU, HPGD, KCNMB4, KDELR3, DPPA4, LPCAT4, PARVB, YIPF6, TXNIP, COPB2, GNG4, FUCA2, SLC16A3, ITGA5, COL1A2, NFKBIA, GDF15, ADIRF, TMEM88, RAB11A, TUBB2A, LAPTM4A, CCDC80, ETV4, S100A16, MSMO1, FEZ2, CIAPIN1, ADA, TMEFF2, UNC13D, TCF12, CHD4, BASP1, ISYNA1, STMN2, SCGB3A2, SLCO4A1, DECR1, TUBB2B, RRBP1, AKAP8L, SPARC, SCARA5, VGF, APOE, TSPAN14, RRAGD, COMMD3, HYAL2, TPST2, MESD, COPB1, GAL, EVA1B, SMAGP, SERPINH1, DNAJC1, ZNF581, IFT57, CHPF, PBX1, IGF2BP3, JUP, RIOK3, THY1, PHLDA3, ENAH, BBS4, SPP1, ZNF24, MFGE8, SMAP1, PLTP, ST8SIA4, SPIN1, PNMA1, NIPSNAP1, VASH2, STC2, RBPMS, ALKBH7, MCL1, SINHCAF, PTPN12, FBLN1, CD55, FSCN1, DES, ITGA6, LDAF1, L1TD1, KCNH2, PNMT, NECTIN2, YIF1B, COL6A1, TNNT1, ARGFX, RTL8C, DDAH2, PYGB, IGFBP2, INAFM1, GALE, F3, LEPROTL1, C1orf21, PLPP2, HOXD1, KRT8, FXYD5, PRAME, DERL1, PON2, PCSK9, S100A6, DIPK1B, HMGA2, LPCAT3, TET1, CRABP2, PPP1R14A, HACD3, COTL1, SAT2, GRK6, DLL3, VASP, SRPK2, PLBD1, SEPTIN9, PALLD, SPINK1, CAVIN2, ACSS2, SERTAD4, PIK3AP1, UBE2E2, SKAP2, TTYH1, STMN3, CXADR, SYT1, PCCB, RBP1, SIGIRR, CDC42EP5, RALB, ABI3, KPNA3, IGFBP6, KDM1A, NDUFS1, AFDN, KDM5B, RNPEP, CHD7, ATP6AP2, FBLN2, SUSD2, C1GALT1, SLC39A7, IER2, NKTR, CYBA, PALM, DYNC1LI2, FKBP1B, VCAN, DNAJB11, JAM3, PRPSAP1, CD9, FBN2, PDPN, CPT1C, HMGCR, SEC63, PRRX1, ITM2C, SPTSSA, CLDN7, TLNRD1, NRN1, FGF18, AKIRIN1, SFN, ZNF277, DYNC2I1, ACOX1, FGFR1, DDX3Y, CKB, HSPA4, NQO2, CBR4, SEC11A, GYPC, CD46, SRP54, GBE1, PTP4A3, PHLDA1, VAT1, NRP2, RHOC, ENO2, SNCG, CSRP2, EML2, MSN, TMSB15A, IGSF8, UTRN, ANXA7, UBE2E1, COL5A2, DLGAP4, LEMD1, SFRP2, TMEM134, TEAD4, BTG2, WSB1, IGF2, GABARAPL2, NOS3, RALA, NREP, ALDOC, GLRX, TPM1, PYGL, A4GALT, TCN2, S100A13, NUCB1, AAMP, GABARAPL1, TXNDC12, UQCC6, NPSR1, S100A4, SLC2A3, SARAF, IDH2, SLC2A1, FCSK, NES, ITGB1, GLUD1, SNX2, PDIA4, PTK2, SLC25A42, TNFRSF21, CD200, SPINT2, PELI1, SULT1A1, PFKL, BTNL9, EGFL7, RNF217, ACBD3, USP44, PLOD1, C19orf33, GDF3, NRBP1, CSRP1, S100A11, ORAI1, HSPA5, MKRN1, PPIC, IGF2BP2, VWA1, NEU1, SOX11, OLFML3, RASGRP2, KRT18, CD164, EIF1B, SDC2, SPHK1, MRAS
Column: 41467_2020_14312_MOESM5_ESM.xlsx-PTEN_Spheres-6_names
Caption: and then incubated in HBSS (Sigma) containing 1× trypsin (Sigma) at 37 °C for **2**  Supplementary Data 2

Genes (374): BEND5, WIPI1, UBL3, REEP2, MEIS3, DTNB, AUTS2, IGFBP5, ZFAND5, PHC1, SPOCK2, HOXD8, ARHGAP29, ZIC2, F2R, PHLDA1, HSD17B1, CORO1A, SORCS1, PID1, LRIG1, AKNA, GAP43, MSI2, DNER, KIF5C, MPP2, MTARC1, THY1, ERRFI1, CLU, EGFL7, CTXN1, MLLT11, ASGR1, GNG4, STC1, HEY2, STMN3, TUBA1A, TNFRSF19, CFI, NPW, SLCO4A1, MAPK10, VGLL4, CCDC102B, ARC, SBK1, PEG10, FEZ1, PGPEP1, HBQ1, MFAP4, C1orf54, MARCKS, TMX1, PGM2L1, TPST2, CHST10, FBLIM1, RIC3, TTC9, UBE2E2, NHSL1, ZYX, TSPAN3, CHST11, RBP1, SLC2A3, RAP2B, CASP6, TRIB2, FAM171B, BASP1, PCSK1N, FSD1, CHD7, STAMBPL1, GRAMD1A, ODF2L, TMSB15B, AIF1L, TRIM24, TUBB2B, KLHDC8A, SEZ6L2, IFT27, DDR1, DUSP9, TMEM80, SYNPR, A1BG, NECAB3, PNRC1, GALNT17, ZMYND8, NBEA, SMIM14, MCUB, SDIM1, NPR1, CXXC5, ZIC5, SEPTIN5, ALCAM, DRAXIN, METRN, NEIL1, CAVIN2, TCEAL9, PLPPR3, SFRP1, TP53I3, SDC2, SRGAP1, UNC13A, BIN1, TRIM36, GRB10, NUDT10, MOB3B, C1orf21, CAPN5, KISS1R, MGAT5, SEPHS1, NSMF, ORAI2, GPM6A, TRIM9, EPN2, SPRY4, RBPMS, SPRY1, PROM1, HES6, ENAH, PLIN2, SYT11, SLC38A1, TSPAN5, CPNE2, PROX1, AGPAT1, CDH2, DUSP6, FLVCR1, CCDC112, EBF1, TRAF5, ARL4C, FAM229B, SOX2, PODXL2, C12orf75, TTYH1, AKT3, PTN, NES, SNCA, ATP1B2, EVL, LRRC7, MGMT, CYP26A1, SPATS2L, FZD3, PDE9A, DLL3, BCHE, TNFRSF21, ARL4A, SALL1, CA11, KAT7, SNTG1, PTP4A3, OGDHL, ITPR2, CCND2, PRKCZ, FOXN3, CREM, IGFBP2, RTN4R, CHRNA3, KIF1A, CEBPZ, TGFB1I1, PRAF2, HDAC7, KAZN, SMYD2, NEFM, HOMER3, CRABP1, MAD2L2, NKX6-1, CYFIP1, PNMA2, CITED4, CTNNBIP1, CCDC181, GYPC, AK5, FYN, LPIN1, NOL3, PLCXD1, TMSB15A, CD200, INSIG2, PLA2G12A, CSDC2, CORO2B, ERGIC1, KIF21A, MACROH2A2, CCDC80, LEMD1, FAM43B, KCNJ2, MYO10, PON2, RUFY3, PDE10A, FBXW7, CITED1, VWA1, STXBP1, TMEM132A, COL4A2, PRUNE2, PDE1A, JPH4, PTPN13, PALM, NUDT11, RGS20, RNF130, OBSL1, S100A16, GABARAPL2, PIPOX, STEAP2, APOE, UNC119, CYP1B1, CAMK2N1, APLP1, CHPF, SWAP70, KLHL13, MEX3A, TRAF4, CA12, MMP23B, DPPA4, SCG2, RORA, CD9, CHRM3, PXDN, CIB2, SLC22A17, PTPRG, KCTD13, SLC18A3, RIMKLA, YWHAH, MPPED2, BEX4, SRI, NXPH4, FABP7, TCN2, ELMOD1, GOLM1, NKAIN4, FAM89A, EGLN1, ETNK2, SYNE2, CNIH2, ADGRL2, CRB1, PRRG4, SHC1, LONRF2, MSI1, SEC11C, RAB33A, SEMA6A, JAKMIP2, BEX2, DPF3, ANGPTL4, CPXM1, CAMK2B, IDS, MARCKSL1, SPP1, PAK3, PIK3R3, SELENOM, NETO2, RARRES2, PTPN9, IGF2BP2, SFRP2, NICOL1, TCEAL7, TNIP1, LMO1, AKIRIN2, PLAAT3, TAGLN3, CSRP2, DUSP4, CHST15, NPDC1, DNAH11, PPIC, IL17RD, CALCRL, IGSF8, MPC1, CA14, ETV1, PTGDS, PCDH9, KCNMB4, PRRX1, SCD5, SOX11, JUND, PDE4D, AK4, NOVA1, DIPK1B, TNRC6C, NUDT14, AGA, KCNE4, FXYD6, NRXN1, GPM6B, STMN2, CCDC50, LY96, SYT1, DENND2A, RAMP1, ADGRB1, ZNF462, CYRIA, ADD2, UNC5D, TMEFF2, MT-ND4L, RAMP2, CDK2AP1, COTL1, FOXO3, NREP, CKB, UTRN, ZBTB20, USP44, HOXD9, MAP2, VGF, MAF
Column: 41467_2020_14312_MOESM5_ESM.xlsx-PTEN_Spheres-7_names
Caption: and then incubated in HBSS (Sigma) containing 1× trypsin (Sigma) at 37 °C for **2**  Supplementary Data 2

Genes (173): WASF1, DUSP26, ADGRL3, RUFY3, PFN2, ATP1A3, KLRC3, ZNF510, SLCO5A1, GRIA2, RAD21, KLRC4, NR0B1, GRID2, FAM110B, MCM10, FHOD3, EPB41, ZEB2, ADGRB3, E2F3, PCDH11X, CLASP2, YPEL1, DPP6, FERMT1, TAF5, ERBB3, NKAIN1, LRRTM4, VAX2, GADD45G, CSNK1E, JPT1, CKB, ZNF184, SEZ6L, INAVA, KAT7, RALGPS2, GABRA3, SCG3, ABAT, GNG4, MMP15, CXXC4, JADE3, DGKI, ASCL1, SCN3A, MAP2, RAP2A, SORCS3, CSPG5, GPR17, CDC25A, SATB1, CNTN1, TOP2B, PAK5, PDE10A, TSPAN3, ZC4H2, PLCB4, MAST1, ATAT1, HOXD3, KLRK1, SRGAP3, SOX4, KDM1A, PURG, OLIG2, CBX1, PPM1E, NCALD, FLRT1, DPYSL4, GPM6A, C1QL1, CDK5R1, STMN4, SOX11, CDC7, CASK, STMN1, MTSS1, RALGPS1, BEX1, CRB1, FGF9, MATR3, MYO10, MARCKS, ZFP69B, NLGN3, NRXN1, DCAF7, CHD7, BCAN, NOL4, HDAC2, NCAM1, PAK3, ARHGEF9, FBXO21, TOX3, ZNF711, ACTR1A, BCL7A, CDKN1B, SLC1A1, NKX2-2, CRMP1, PLAAT1, P2RX7, CA10, CILK1, PAFAH1B3, RNFT2, PELI1, DLL3, SOX10, SOX2, BCOR, TTYH1, ATAD5, GSTA4, PHLPP1, CAMSAP2, PODXL2, SPTBN2, DBN1, DNM3, ZNF804A, NRXN2, FXYD6, MARCKSL1, RAB33A, LRP6, ZNF286A, AMOTL2, TMCC1, MYT1, DCX, CELF3, MVB12B, KIF21B, PCDH11Y, MYB, TMEM35A, DPF1, PPM1D, RBPJ, MLLT11, HMGB3, TOPBP1, CLGN, MAPT, TTC3, ARHGAP33, VEZF1, LPAR4, TMEFF1, MMP16, SEC61A2, REEP1, EPHB1, GSK3B, ZNF248, MPPED2, IL1RAPL1, ALCAM
Column: 41467_2020_14312_MOESM4_ESM.xlsx-TCGA_Subtype-Proneural
Caption: from mouse brains, cut into small pieces, and then incubated in HBSS (Sigma) containing **1**  Supplementary Data 1

Genes (157): LRFN3, CAMK2B, FZD3, GNG7, SLC4A4, POMT2, MEGF8, NDP, TMEM161A, LHFPL6, SSH3, SARS2, RBCK1, RIN1, ANXA5, SPRY2, DLC1, GRIK5, HMG20B, EXTL3, GJA1, RBM42, FGFR3, HS3ST3B1, CD151, ZNF446, MCC, TLE2, BLM, RGS6, POLR1G, ZNF20, SCAMP4, GLG1, EPHB4, TGIF2, BMAL1, SLC6A9, CDH6, PCSK5, OSBPL3, RFX2, CREB5, PMP22, KLHDC8A, ERCC2, ARAP3, TRIB2, TRIP6, MAB21L1, TGFB3, PLA2G5, SOCS2, ACSBG1, MYO5C, ADGRG1, TEAD3, PIPOX, MEOX2, SHOX2, GARRE1, IRS2, ZNF211, GSTK1, MLC1, BTBD2, GAS1, ITGA7, SLC12A4, ADAM19, ZNF112, SIPA1L1, RFXANK, TBX2, CLIP2, POFUT1, GALNT4, GRIK1, CARMIL1, KLHL25, PTPN14, CC2D1A, PRKD2, ZNF264, ILK, FBXO17, NR2E1, ZNF606, ZFHX4, CDH4, CALM1, LRP10, ITGB8, KLHL4, LFNG, KEAP1, APBA3, RASGRP1, NPEPL1, VAV3, R3HDM4, EGFR, EYA2, ACSL3, KCNF1, IRF3, AKT2, QTRT1, ZNF45, PEPD, LAMB2, SEMA6D, CDK6, ZNF227, JAG1, LMO2, ZNF134, ZNF304, B3GALT1, PDGFA, SLC6A11, TMEM147, DOCK6, PRPF31, ABCD2, DMWD, JUND, HSPBP1, VPS16, ZNF235, PTPRA, SOX9, NPAS3, SMO, SNTA1, NOS2, ZNF671, DAG1, WSCD1, GNAS, MEIS1, LRP5, RGS12, TMED1, ELOVL2, NES, GLI2, ARAP2, FZD7, NR2F6, SLC2A10, CDH2, ZNF8, ZNF419, DENND2A, PLIN3, SEMA6A
Column: 41467_2020_14312_MOESM4_ESM.xlsx-TCGA_Subtype-Classical
Caption: from mouse brains, cut into small pieces, and then incubated in HBSS (Sigma) containing **1**  Supplementary Data 1

Genes (212): LILRB3, DSE, FMNL1, ANXA4, PLS3, SYPL1, CASP1, MSR1, THBS1, STAB1, CASP8, STAT6, IL4R, CLIC1, CD14, CTSZ, FCGR2B, CD2AP, BNC2, FXYD5, STXBP2, PLK3, SERPINA1, ITGA5, RELB, EMP3, ZNF217, TRIM22, RABGAP1L, TIMP1, FNDC3B, TNFRSF1A, LAIR1, CSTA, IGFBP6, MVP, PYGL, SAT1, PLA2G15, BDKRB2, TNFAIP3, S100A11, DCBLD2, PLAUR, TLR2, ITGB2, SCPEP1, NCF2, BATF, CD4, HFE, CPQ, ANXA2, MYH9, COL1A2, PTPN22, PLAU, IQGAP1, PIGP, ARSJ, ASL, SP100, RUNX2, CTSB, CEBPB, TGOLN2, TMBIM1, AMPD3, SWAP70, CNN2, TRADD, LGALS1, SIGLEC7, TNFRSF1B, SYNGR2, TNFRSF11A, GRN, SLAMF8, MAN1A1, ENG, SIGLEC9, ELF4, PTPN6, ANXA1, CYTIP, COL1A1, IL15RA, WWTR1, COPZ2, TGFBI, SQOR, S100A4, ARHGAP29, LTBP2, RAB32, TGFBR2, SH2B3, RAB11FIP1, C5AR1, KYNU, POLD4, ICAM3, UAP1, DAB2, SHC1, NCF4, DSC2, MRC2, MFSD1, GNA15, SLC16A3, LAMB1, CASP4, PROCR, LCP2, ALOX5, DRAM1, FOLR2, ST14, FHOD1, CAST, WIPF1, MYOF, ACP3, FES, DOK3, TNFAIP8, MGAT1, PTPRC, CAVIN1, SRPX2, THEMIS2, SERPINE1, FHL2, C1orf54, ADAM12, IL1R1, ARPC1B, ACSL1, EHD2, CLEC2B, MCUB, COLGALT1, SLC10A3, FCGR2A, MAPK13, MS4A4A, ALDH3B1, SLC11A1, NPC2, VAMP5, LAPTM5, COL5A1, HEXA, LHFPL2, CYBRD1, LRRFIP1, NRP1, HK3, SEC24D, TRIM38, UCP2, RRAS, MYO1F, NOD2, PDPN, LCP1, RAC2, CDCP1, MAN2B1, THBD, LILRB2, IFI30, CYTH4, LY96, HEXB, S100A13, MAN2A1, YAP1, RBMS1, TEC, ITGAM, PTGER4, CTSC, EFEMP2, CLCF1, CHI3L1, SFT2D2, FPR3, CASP5, TCIRG1, FURIN, LGALS3, TES, MAFB, GCNT1, VDR, LTBP1, TRPM2, COL8A2, RBKS, RAB27A, TLR4, ITGA4, PHF11, LOX, RHOG, MGST2, CCR5, LY75, BLVRB, P4HA2
Column: 41467_2020_14312_MOESM4_ESM.xlsx-TCGA_Subtype-Mesenchymal
Caption: from mouse brains, cut into small pieces, and then incubated in HBSS (Sigma) containing **1**  Supplementary Data 1

Genes (98): HRAS, CEP57, WDR76, CAPN7, RSRP1, KIAA1586, UBR7, TRA2A, INSR, MCM6, APEX2, PCNA, RECQL4, NUP43, RNPC3, ZMYND19, PCDH7, ADAMTS1, GON7, ANKRD10, ARGLU1, GMNN, NASP, SAXO6, OTULIN, ESD, DTL, CCNE1, TAF15, TOPBP1, SRSF7, MED31, LNPEP, SKP2, FLAD1, ATAD2, ORC1, IVNS1ABP, CREBZF, VPS72, ACYP1, NKTR, HOXB4, DSCC1, ZRANB2, PLCXD1, LUC7L3, UHRF1, MCM2, ACD, POLD3, MCM4, EIF2A, GINS3, ZNF367, RMI2, BRD7, RAB23, SEC62, RNF113A, INTS8, CLSPN, DONSON, CDCA7, USP53, BARD1, CHAF1B, MTURN, SSR3, CHAF1A, PANK2, CCNE2, CDC6, DNAJC3, MSH2, CDC25A, NPAT, E2F1, OSBPL6, SLC25A36, TIPIN, PABIR1, SLBP, CTSD, PNN, HSF2, DENND11, CASP8AP2, HELLS, PMS1, CDCA7L, MRI1, DIS3, UNG, MCM5, TTC14, GINS2, CASP2
Column: 41467_2020_14312_MOESM4_ESM.xlsx-Cell_Cycle-IG1_S
Caption: from mouse brains, cut into small pieces, and then incubated in HBSS (Sigma) containing **1**  Supplementary Data 1

Genes (112): PHTF2, RHOBTB3, NFE2L2, PTAR1, CDC7, CHML, UBE2T, MCM8, UBL3, DDIAS, CENPM, CENPU, RSRC2, H1-0, NRDC, GOLGA8B, TTC31, RFC2, SVIP, EXO1, BBS2, DNA2, RAD51, FANCI, CCDC150, LMO4, SHTN1, DNAJB4, ATAD2, CASP2, CENATAC, PKMYT1, ZWINT, INTS7, H2AC6, MAP3K2, PHTF1, BLM, MBD4, EIF4EBP2, MAN1A2, MASTL, OSGIN2, SLC38A2, ZBED5, DHFR, SRSF5, H4C3, GOLGA8A, REEP1, ABCC5, CDC45, POGLUT2, TYMS, CREBZF, CCDC14, NUP160, DONSON, MYCBP2, BIVM, DSCC1, NAB1, CERS6, SLF2, RMI1, ANKRD18A, NSUN3, COQ9, BRCA1, DCAF16, PHIP, TTLL7, POLA1, ENOSF1, EZH2, ORC3, ESCO2, TOP2A, KAT2B, CALD1, BRIP1, CPLANE1, RBBP8, CDKN2AIP, NT5DC1, FANCA, CPNE8, GCLM, SAP30BP, DYNC1LI2, HELLS, CENPQ, E2F8, CALM2, OGT, ASF1B, RRM1, CDCA5, PRIM1, DEPDC7, RPA2, SP1, LYRM7, USP1, CRLS1, FEN1, RAD51AP1, BMI1, RAD18, KAT2A, RRM2, ABHD10
Column: 41467_2020_14312_MOESM4_ESM.xlsx-Cell_Cycle-S
Caption: from mouse brains, cut into small pieces, and then incubated in HBSS (Sigma) containing **1**  Supplementary Data 1

Genes (131): NIPBL, MGAT2, CDC25C, H2AX, KIF23, HMGB2, UBE2C, SMC4, TRMT2A, NCAPD3, VPS25, UACA, NUMA1, NUSAP1, PPP1R2, NCOA5, CDR2, KIF5B, FANCD2, RCCD1, SACK1D, BUB3, RIDA, TMPO, KDM4A, GAS2L3, ANLN, GAS1, RDH11, CEP350, TUBD1, PSRC1, G2E3, CDKN2C, IQGAP3, KIF11, FAN1, NCAPH, NEIL3, TIMP1, CENPL, POLQ, CDCA3, TNPO2, NMB, PKNOX1, NDC80, LIX1L, TUBB2A, TEDC1, MIS18BP1, C2orf69, TOP2A, BCLAF1, MAD2L1, ASXL1, RANGAP1, AURKB, KPNA2, CYTH2, TUBB4B, ARHGAP19, DCAF7, SKA3, ZNF587, CFD, ESPL1, CHEK2, ENTPD5, PSMD11, BRD8, TTF2, CKAP2, IFNAR1, CDCA2, ARL4A, WSB1, AP3D1, STIL, ATL2, CDK1, CCNA2, JPT1, HINT3, DNAJB1, CCNF, FADD, STK17B, NFIC, ARMC1, TFAP2A, CBX5, CCDC107, NR3C1, PIF1, GABPB1, TRIM59, STAT1, HAUS8, CDKN1B, BORA, KIF20B, CIP2A, ZNHIT2, CDCA8, MND1, VTA1, CFLAR, LMNB1, HJURP, TUBA1A, MELK, DHX8, KIF22, LBR, KCTD9, MID1, NUCKS1, TRAIP, CKAP2L, KLF6, TUBB, HP1BP3, CASP3, SUCLG2, SAP30, HIPK2, CDC16, RNF141, KIFC1, KATNA1
Column: 41467_2020_14312_MOESM4_ESM.xlsx-Cell_Cycle-G2M
Caption: from mouse brains, cut into small pieces, and then incubated in HBSS (Sigma) containing **1**  Supplementary Data 1

Genes (151): PLK1, TMEM138, CCDC88A, DZIP3, SPAG5, CKAP2, CDC25B, TACC3, DEPDC1, PSMG3, PWP1, ZFX, GOT1, MZT1, CNTROB, CDC27, HSPA8, DIAPH3, TPX2, MDC1, ANP32B, HMMR, WSB1, SPTBN1, ARL6IP1, ARHGAP19, DNAJB1, CIT, ASXL1, SRF, PRR11, SMARCB1, KMT5B, CDC42EP1, CADM1, CCNB2, ANLN, SS18, CKAP5, PATJ, DLGAP5, USP16, ZC3HC1, ECT2, ANKRD40, TSN, CENPE, SHCBP1, DNAJA1, ZNF207, GADD45A, KIF5B, AHI1, CTNNA1, CENPF, AURKA, LTO1, RAD51C, THRAP3, CKS1B, MIS18BP1, FOXM1, CKS2, BUB1, HCFC1, NUSAP1, POC1A, NCOA5, DEPDC1B, GAS2L3, KIF14, VANGL1, PBK, SRSF3, AFDN, PPP1R10, SFPQ, SEPHS1, HSPA13, E2F5, HMG20B, CTNND1, ATF7IP, CEP55, SMARCD1, CNOT10, TOMM34, TXNDC9, GRK6, BIRC2, AKIRIN2, SGO2, TNPO1, USP13, LMNA, HMGB3, KLF9, PTPN9, PCF11, KIF2C, RNF126, PRPSAP1, LBR, CDC20, RANGAP1, HS2ST1, RRP1, UBE2D3, MCM4, NUP35, ZMYM1, NEK2, CDCA3, HPS4, PYM1, RCAN1, CTCF, FYN, ANP32E, QRICH1, PTP4A1, G2E3, KMT5A, KIF20B, RNPS1, PIMREG, YWHAH, CCNA2, ODF2, CCDC90B, NCAPD2, TRIP13, TTK, RERE, TLE3, JPT1, POM121, RNF141, MKI67, TUBB4B, GTSE1, BIRC5, NUP98, TXNRD1, RBM8A, DR1, NUF2, CENPA, HP1BP3, CFLAR, TSG101
Column: 41467_2020_14312_MOESM4_ESM.xlsx-Cell_Cycle-M
Caption: from mouse brains, cut into small pieces, and then incubated in HBSS (Sigma) containing **1**  Supplementary Data 1

Genes (106): JMJD1C, GRPEL1, DEXI, WIPF2, CBX3, HSPA8, PCF11, NUCKS1, TROAP, GSPT1, LYAR, AKAP13, NCOA3, DYNLL1, CDC42, TCERG1, TULP4, RPL13A, PPP2CA, STAG1, CEP20, AGFG1, TOB2, HIF1A, VANGL1, DSP, DCTN6, SNUPN, CNIH4, SRSF3, RAD21, CDK7, ANP32E, ELP3, MSL1, ZBTB7A, PTTG1, FXR1, HMGCR, NFIA, GATA2, TMEM138, PAK1IP1, ANTXR1, G3BP1, ILF2, FOXK2, NUP37, RAN, KRAS, EIF4E, SYNCRIP, KIF5B, KIAA0586, OPN3, DCP1A, ZCCHC10, BAG3, TAF9, NUFIP2, BTBD3, PPP2R2A, MRPS18B, CTR9, PRC1, CDKN3, DKC1, SLC39A10, SINHCAF, ZNF24, UBE2D3, MRPS2, CEP70, AGPAT3, KDM5B, PTMS, MORF4L2, RHEB, NFIC, ENTREP3, PLIN3, GNB1, MTPN, TLE3, CWC15, LARP7, KPNB1, LARP1, ODF2, AMD1, TOP1, DNAJB6, PSEN1, TSC22D1, PPP6R3, WWC1, HMG20B, VCL, HSD17B11, MRPL19, ZNF593, PBK, GTF3C4, LRIF1, ZNF281, YY1
Column: 41467_2020_14312_MOESM4_ESM.xlsx-Cell_Cycle-M_G1
Caption: from mouse brains, cut into small pieces, and then incubated in HBSS (Sigma) containing **1**  Supplementary Data 1

Genes (49): PCMTD2, GPM6A, AGT, MAGED1, GAREM2, CALM1, PLTP, PMP2, APC, MARCKS, FDFT1, PJA2, GLUL, TSPAN3, PIK3R3, DDX3X, HAS2, NONO, IDH1, SPARCL1, GRIA2, PCDHGA2, DHRS7, RUFY3, FXYD6, TSC22D1, HEPN1, GAP43, ETV1, ARRDC3, ENO2, MAPK1IP1L, ZNF260, PNMA2, CPVL, NFIA, SEC11C, SCG2, TCF12, MAPRE2, CLU, CCND2, TMT1B, SDCBP, PTPRZ1, MAP2, RFXANK, IDI1, FABP7
Column: 41467_2020_14312_MOESM4_ESM.xlsx-Stemness-Stemness
Caption: from mouse brains, cut into small pieces, and then incubated in HBSS (Sigma) containing **1**  Supplementary Data 1

Paper: PMC6987220 (part 3 of 3)
